Paper: PMC8510217
Gene lists read by software from the paper's tables and supplementary files (Rummagene). Names were converted to human gene symbols, whatever the organism studied; row order is not kept.

Column: materials-14-05730.nxml--Color
Caption: The experimentation plan is illustrated in **Table 2**  Experimental sample distributionF0F1F2F3F4F5F6
Genes (5): C2 C3 C4A C5 C6
